Paper: PMC9904911
Gene lists read by software from the paper's tables and supplementary files (Rummagene). Names were converted to human gene symbols, whatever the organism studied; row order is not kept.

Column: 1367938.f1.docx-0-Upregulated_gene
Caption: Figure S1: TCGA analysis of dysregulated genes. Figure S2: qPCR analysis of CA9 expression after gefitinib treatment. Figure S3: CA9 expression does not affect gefitinib sensitivity in lung cancer cells. Figure S4: CA9 inhibition affects cellular iron metabolism. Table S1: 68 differential expressed genes (DEGs) identified by protein-protein interaction analysis. Table S2: 259 ferroptosis-related genes (FRGs) obtained from FerrDb database. Table S3: mutations in CA9 in the TCGA cohort. Table S4: the clinical characteristics of 12 NSCLC patients  Click here for additional data file
Genes (17): MMP16 SHANK2 SLC35F3 LYZ TLR4 NPTX1 CDKN1C HILPDA FGA LOX DDHD1 CYTH4 DLC1 ZNF365 MELTF RASGRP1 CPS1

Column: 1367938.f1.docx-0-Upregulated_gene_1
Genes (18): PHACTR3 NKD2 DBN1 WFDC6 DUSP5 AP4S1 KMT2C LOXL4 TLR2 ARG1 PAG1 GK CC2D2A GABRP VGF DDX49 NRP2 HILPDA

Column: 1367938.f1.docx-0-Upregulated_gene_2
Genes (18): TNNI2 FOXA2 KANK4 CBS FBLN2 ADRB1 SIRPA BHLHE41 KLHDC1 PROC HILPDA MMP11 CACNG6 SERPINA1 CDHR3 SMO NANOG AXL

Column: 1367938.f1.docx-0-Upregulated_gene_3
Genes (17): CA9 ADCY9 TMEM45A IFT70A PLA2G7 COL22A1 FGF13 ACSS1 PID1 ADAM2 PRB1 HILPDA FHL1 CGNL1 ZFYVE28 LINGO2 SGCB

Column: 1367938.f1.docx-1-Ferroptosis-related_gene
Genes (64): DDIT3 ACSL3 ACVR1B CISD2 ATG5 ALOX12B AGPAT3 CHMP6 ATM CAPG ATG16L1 ATG13 AKR1C2 ATG7 CISD1 BAP1 CHAC1 BACH1 BRD4 ACSL4 CS AURKA CAV1 ABCC1 CHMP5 ARRDC3 DDIT4 ATP6V1G2 ANGPTL7 ATF3 ACO1 ATF4 ASNS BNIP3 AKR1C3 CDKN2A ALOX12 ALOXE3 BECN1 AKR1C1 DNAJB6 ALB ALOX15B CYBB ATG3 DPP4 ALOX5 ATP5MC3 ACSF2 ALOX15 CD44 CXCL2 DRD4 CA9 ATG4D BID CEBPG CARS1 CDKN1A CDO1 ANO6 AIFM2 BMAL1 CBS

Column: 1367938.f1.docx-1-Ferroptosis-related_gene_1
Genes (60): DUOX1 IFNG HSPA5 HSD17B11 EIF2S1 FH FANCD2 GPX4 EGFR EGLN2 HIF1A JDP2 HAVCR1 GLS2 HERPUD1 HNF4A DUSP1 HRAS ISCU HBA1 ELAVL1 ENPP2 EPAS1 FBXW7 IL33 FADS2 DUOX2 IREB2 HMOX1 GABPB1 FTMT JUN GDF15 IDH1 FLT3 EIF2AK4 HMGB1 GOT1 HSF1 KEAP1 G6PD FTH1 DRD5 GCLC HILPDA GCH1 GPX2 HSPB1 LAMP2 IL6 HIC1 HAMP GPT2 HELLS FTL GABARAPL1 KLHL24 KRAS EMC2 GABARAPL2

Column: 1367938.f1.docx-1-Ferroptosis-related_gene_2
Genes (54): NCF2 OXSR1 NRAS OTUB1 MAPK9 MAFG MT3 PTGS2 PCK2 MT1G MIOX MUC1 PEBP1 MTDH MAPK14 PSAT1 NOX1 PRDX6 LURAP1L NQO1 NFS1 PML NOX3 NGB PRDX1 PHKG2 NFE2L2 PANX1 MAPK1 NOX4 LPIN1 MAPK8 MTOR NF2 NOS2 MAP1LC3A NCOA4 LPCAT3 LONP1 MAPK3 NNMT PLIN2 PRKAA2 MAP3K5 RELA PIK3CA PROM2 PRKAA1 PLIN4 RGS4 PGD NOX5 RB1 MYB

Column: 1367938.f1.docx-1-Ferroptosis-related_gene_3
Genes (62): ZFP69B SQSTM1 TP63 TFR2 ULK1 WIPI2 TLR4 SESN2 XBP1 TGFBR1 SLC2A1 SLC2A3 SLC3A2 TFRC TNFAIP3 YY1AP1 STEAP3 SRXN1 VLDLR WIPI1 TP53 TRIB3 RRM2 YWHAE TUBE1 TMBIM4 TSC22D3 UBC SLC1A5 SLC2A14 STAT3 RIPK1 TXNRD1 SELENOS SLC1A4 SIRT1 TF SLC2A6 ZNF419 SRC ULK2 ZFP36 SCD VEGFA SNX4 SETD1B SAT1 TFAP2C SLC2A8 SLC40A1 SP1 SLC38A1 ZEB1 VDAC2 SLC2A12 SLC7A5 SOCS1 SCP2 STMN1 TXNIP SLC7A11 RPL8
